Paper: PMC5497933
Source: Rummagene, which extracts columns of genes from supplementary tables. Genes are given as human symbols even where the study used another organism, and not in the table's order.

Column: CAS-108-1510.nxml--Protein_binding
Caption: according to the status of comedo necrosis (n = 2 each group), in which 4**1**  Top 10 genes in “cytoplasmic part” (P = 0.046) and “protein binding” (P = 0.075) in gene ontology analysis of comedo and non‐comedo ductal carcinoma in situ (DCIS) tissueGene symbolS100A8S100A7WISP2GSTM3CD24KCNA5METPLEKIGFBP7S100A9
Genes (8): CX3CL1, PLEK, CYB5R2, KCNK1, HSD17B1, CXCR4, PTN, KCNA5

Column: CAS-108-1510.nxml--Unnamed_3
Genes (6): PLEK, MET, IGFBP7, CCN5, GSTM3, KCNA5
